Paper: PMC4891740
Source: Rummagene, which extracts columns of genes from supplementary tables. Genes are given as human symbols even where the study used another organism, and not in the table's order.

Column: srep27012-s2.xlsx-D425-MED_B2_FINAL_variants_R-Unnamed_1; srep27012-s2.xlsx-CHLA-01-MED_B32_FINAL_variants-Chrom
Caption: Supplementary Information
Genes (19): AKT1, AKT2, AKT3, ALK, BRAF, CDK4, CDKN2A, DDR2, EGFR, ERBB2, FGFR1, FGFR3, GNA11, GNAQ, GNAS, HRAS, KDR, KIT, KRAS

Column: srep27012-s2.xlsx-D425-MED_B2_FINAL_variants_R-Unnamed_8
Caption: Supplementary Information
Genes (15): ALK, CDKN2A, ERBB2, FGFR1, KDR, MET, NOTCH1, PIK3CA, PIK3R1, PTEN, RB1, STK11, TSC1, TSC2, VHL

Column: srep27012-s2.xlsx-0341-MED_B1_FINAL_variants_R-Gene
Caption: Supplementary Information
Genes (11): ALK, EGFR, ERBB2, FGFR3, KRAS, MET, NF1, NOTCH1, PIK3R1, TP53, TSC2

Column: srep27012-s2.xlsx-CHLA-01-MED_B32_FINAL_variants-Zygosity
Caption: Supplementary Information
Genes (12): ALK, CDKN2A, ERBB2, FGFR1, NOTCH1, PIK3CA, PTEN, RB1, STK11, TSC1, TSC2, VHL
